Paper: PMC11531194
Source: Rummagene, which extracts columns of genes from supplementary tables. Genes are given as human symbols even where the study used another organism, and not in the table's order.

Column: 12967_2024_5810_MOESM5_ESM.xlsx-Sheet1-Upstream_Regulator
Genes (23): CD40, CLCF1, CLPB, CLPP, DDX5, DMD, DNMT3B, DYRK1B, HAX1, IGBP1, INSR, KDM5A, MAP4K4, NFKBIA, NR4A3, NRG1, PPARGC1A, RB1, RICTOR, RORC, STK11, TEAD1, WNT3A
